Paper: PMC12395405
Source: Rummagene, which extracts columns of genes from supplementary tables. Genes are given as human symbols even where the study used another organism, and not in the table's order.

Column: ja5c09039_si_001.pdf-87-C4
Genes (5): C12orf57 C5 C6 C7 C9

Column: ja5c09039_si_001.pdf-87-C2
Genes (5): C3 C4A C5 C6 C7
